Paper: PMC5310555
Source: Rummagene, which extracts columns of genes from supplementary tables. Genes are given as human symbols even where the study used another organism, and not in the table's order.

Column: 12035_2015_Article_9680.nxml--PCR_array_detected_gene_change
Genes (7): APP, GABRB3, GRIA2, GSK3A, AKT3, SLC1A2, HTR2A
